Paper: PMC3702159
Gene lists read by software from the paper's tables and supplementary files (Rummagene). Names were converted to human gene symbols, whatever the organism studied; row order is not kept.

Column: v1.xml-Table_1-Gene_name
Genes (6): PRDX1, PRDX2, PRDX3, PRDX4, PRDX5, PRDX6
